Paper: PMC9241446 (part 43 of 50)
Source: Rummagene, which extracts columns of genes from supplementary tables. Genes are given as human symbols even where the study used another organism, and not in the table's order.

Column: DataSheet_1.xlsx-Supplementary_file_1-Unnamed_370
Caption: R-packages limma (28) and clusterProfiler (29) respectively. The gene set libraries for GSEA ( **Supplementary File 1**)  Gene set library for GSEA  Click here for additional data file
Genes (44): ROR2, POLR2A, NEUROD1, MYOCD, TP53, FAF2, CALR, ATP6V1H, NEDD8, ZFAND6, IRAK1, RASA1, IL3, AKAP13, GPATCH1, MAGEF1, ARAP1, ATF7IP, CPSF3, LARGE1, CAMK2N1, MBD3L1, CALU, CSRNP2, UBA5, SIRPG, ZFHX3, GDI2, AP2A2, PTEN, PRPF4, TBX22, CAMK2D, CDHR4, BCL2A1, VCAM1, MED13L, ADD3, PRKX, HLA-C, ZNF611, CGREF1, IL34, RTKN

Column: DataSheet_1.xlsx-Supplementary_file_1-Unnamed_371
Caption: R-packages limma (28) and clusterProfiler (29) respectively. The gene set libraries for GSEA ( **Supplementary File 1**)  Gene set library for GSEA  Click here for additional data file
Genes (42): LTK, TCF3, TBX21, APP, MRTFA, POU4F1, ARNT2, PTPRU, ARAP2, GH2, ZNF610, GH1, MPO, HSPB1, CAV1, ALYREF, ZBTB4, KLK3, GPCPD1, LILRA3, SMARCA2, RPTOR, AURKC, IGF1R, VCP, CSRNP3, FAF2, NPM1, ATR, NMUR2, ZNF607, ARFGEF2, CAB39, POU1F1, PACRG, TTK, ATF7IP, ADD1, IL36G, SERTAD3, TNFAIP1, RTF1

Column: DataSheet_1.xlsx-Supplementary_file_1-Unnamed_372
Caption: R-packages limma (28) and clusterProfiler (29) respectively. The gene set libraries for GSEA ( **Supplementary File 1**)  Gene set library for GSEA  Click here for additional data file
Genes (45): AURKB, EP300, CIB1, AKR1C2, TAF15, PTPRS, HAUS8, FES, WNT11, ZMYND8, GPD1L, PCSK5, SMARCA4, RAMP3, RNF212B, RUBCN, POU4F2, ARHGEF26, CREBZF, LRRC8D, MRTFB, BMP7, FOXC2, RPS12, HMGA2, BRCA1, HLA-A, ARRB1, PBRM1, CAB39, CDH16, CAMK2A, CST3, PLG, CAPN3, HRAS, IL6R, ACVR2A, GFI1B, MBD3L2, CDK11B, NPM1, ZNF728, ACVRL1, AP2A2

Column: DataSheet_1.xlsx-Supplementary_file_1-Unnamed_373
Caption: R-packages limma (28) and clusterProfiler (29) respectively. The gene set libraries for GSEA ( **Supplementary File 1**)  Gene set library for GSEA  Click here for additional data file
Genes (42): EIF5B, BMP6, SOX2, SUSD2, TNFSF13B, UBE2Q2, CITED1, HTRA2, MT3, PROX1, HLA-B, RELN, RRM2, RPS18, CAMK2B, CEBPB, DDX17, SUFU, HELB, CD40, TGFB1, PENK, ERBB4, LILRA2, FER, SMARCA5, ZNF606, BSND, PRMT2, BATF, CXCR2, IFI6, NEDD8, GPR22, TBX20, PTPRT, AP2A2, FOXG1, FGFR4, HMGA2, ARFGEF1, ARL13B

Column: DataSheet_1.xlsx-Supplementary_file_1-Unnamed_374
Caption: R-packages limma (28) and clusterProfiler (29) respectively. The gene set libraries for GSEA ( **Supplementary File 1**)  Gene set library for GSEA  Click here for additional data file
Genes (43): ZNF605, FGF13, RBMX2, NEUROD2, KDM4C, AKR1C3, LILRA3, RPS6, CITED2, BMP5, CDK11A, TRIAP1, NUP43, PDGFRB, ACVR1C, MYOD1, PAK2, STK38, PJA2, KAT5, SFRP1, DMAP1, CXCR1, ZFP14, MAPK14, PTGER1, JAGN1, AXL, SSU72, LRRC8E, RNF14, GRK5, PROX1, GPRC5B, HMGA1, FOXC1, XDH, ZNF609, PTPRR, COMMD7, DOCK1, TSLIG3A, IFT52

Column: DataSheet_1.xlsx-Supplementary_file_1-Unnamed_375
Caption: R-packages limma (28) and clusterProfiler (29) respectively. The gene set libraries for GSEA ( **Supplementary File 1**)  Gene set library for GSEA  Click here for additional data file
Genes (44): PSEN1, TFAP2B, COMP, PAK1, ADAMTS1, ERBB2, IFNB1, POC1B, SFRP4, ACVR1B, IL5, ZNF726, RRBP1, CST3, ATP5IF1, CAV3, DHX9, STBD1, UBE2K, TMPRSS6, DAPK3, MSX2, BMP5, PEX2, LRRC8B, PTPRO, HLTF, PDE2A, BMAL1, PARP9, QSOX1, FGF12, ANKUB1, DARS1, ZNF804A, PDGFRA, ETV1, PODN, HMGA2, CRX, GRIN1, IL17RE, PRMT1, GSK3A

Column: DataSheet_1.xlsx-Supplementary_file_1-Unnamed_376
Caption: R-packages limma (28) and clusterProfiler (29) respectively. The gene set libraries for GSEA ( **Supplementary File 1**)  Gene set library for GSEA  Click here for additional data file
Genes (43): HCK, TFAP2C, RAC1, WDR6, HLA-G, UBQLN1, IRAK1, MORC3, SFRP2, EPC1, PAK2, CACFD1, CNTN1, RPS6KA5, ABHD14B, CXXC1, UBTF, EYA1, NCBP2, PTPRM, BMP7, RYK, CCAR2, SUV39H2, PSEN2, LRRC8C, CTSH, UBE2E3, SSRP1, PTGER2, RUNX1T1, RRM2B, PSRC1, TMPRSS6, CXCR2, CCNE1, BMP4, PPP2CA, PEX5L, YAP1, GRM7, PIK3R3, FGFR2

Column: DataSheet_1.xlsx-Supplementary_file_1-Unnamed_377
Caption: R-packages limma (28) and clusterProfiler (29) respectively. The gene set libraries for GSEA ( **Supplementary File 1**)  Gene set library for GSEA  Click here for additional data file
Genes (45): CXCR1, SLURP1, ATP7B, GK5, CAV2, ETV6, PDPN, REST, PTGER3, GRSF1, ZGPAT, RELA, VPS36, PTPRN, BMP4, CD74, FKBP1B, CD86, ERBB3, ITGAV, CTSG, GH2, PDCD10, IL17RC, IFI27, UBE2E1, ERC1, SUV39H1, HIVEP1, ENPP4, NCBP1, WAC, PCSK9, IFNB1, KLHL40, PIK3R2, EPOP, FGF11, SMAD2, RSPH9, IGF1R, LAMB1, TNIP1, TULP3, OSR2

Column: DataSheet_1.xlsx-Supplementary_file_1-Unnamed_378
Caption: R-packages limma (28) and clusterProfiler (29) respectively. The gene set libraries for GSEA ( **Supplementary File 1**)  Gene set library for GSEA  Click here for additional data file
Genes (41): STBD1, POLR2A, SOX9, MAPRE3, HLA-E, CD59, ACVR2B, USP47, SUB1, CAVIN4, RELA, HMGA1, SUPT6H, DLC1, HSPA8, CD74, BMP3, CCND2, TBX19, TGFB2, HIGD1A, PTPRK, MINK1, IFT57, ERCC2, ITCH, RSU1, ABCD1, KLHL41, CSK, TGFBR1, EPGN, HSPB1, HMG20B, HNF4G, TNIP1, LMCD1, GTF2H4, ZNF706, CASP2, RPS6KA4

Column: DataSheet_1.xlsx-Supplementary_file_1-Unnamed_379
Caption: R-packages limma (28) and clusterProfiler (29) respectively. The gene set libraries for GSEA ( **Supplementary File 1**)  Gene set library for GSEA  Click here for additional data file
Genes (42): TGM2, KLHL42, AMELX, OSR1, MAPK9, IL17RB, USF1, TGFBR2, NRL, ROGDI, UNC5CL, GHR, IFI16, RPS14, BRCA1, RPS3A, SUPT4H1, ETV4, SMAD2, RAC1, BMP2, EIF2A, FOXA2, ATP7A, AKTIP, GTPBP3, BMP6, HMG20A, RIPOR2, CASP3, KCNQ1, SMAD7, FYN, RWDD2B, TP53, CTNNB1, TSPAN7, GPAA1, MIB1, CAPN3, CCT8, ZNF607

Column: DataSheet_1.xlsx-Supplementary_file_1-Unnamed_380
Caption: R-packages limma (28) and clusterProfiler (29) respectively. The gene set libraries for GSEA ( **Supplementary File 1**)  Gene set library for GSEA  Click here for additional data file
Genes (42): NOCT, TAF8, ENPP4, ERBB4, EIF5B, JMY, DLC1, SIPA1, ABCD2, PIDD1, ETV7, SPTAN1, HSPA2, ARID4A, RPS6KA6, IL3, HLA-F, LIMD1, PTGER4, FGF20, ZFAND6, GYG1, PARP4, ZNF600, TP63, NUP133, DIS3L2, SMAD4, RTF1, MIB2, REST, H2BC1, SMARCAL1, MYDGF, MOK, CYP46A1, ETV5, NEDD8, IL6, ZNF728, RXFP3, WNT5A

Column: DataSheet_1.xlsx-Supplementary_file_1-Unnamed_381
Caption: R-packages limma (28) and clusterProfiler (29) respectively. The gene set libraries for GSEA ( **Supplementary File 1**)  Gene set library for GSEA  Click here for additional data file
Genes (41): NONO, ERCC6, NFKBIB, LMTK2, CTNNB1, SMARCB1, NCK2, RYBP, ARAP3, ZNF606, MZF1, E2F1, IL4, MRPS24, FXR2, EVPL, GHRH, TMEM223, UFM1, NOP2, CD58, GAN, IL2, EDN1, BRCA1, PIK3R1, CD59, USP47, IFNG, MAPK8, ERCC2, ALYREF, CD80, GZF1, TAF1L, SHISA5, INSL3, SCARB1, ERBB2, CREB1, ACVR2A

Column: DataSheet_1.xlsx-Supplementary_file_1-Unnamed_382
Caption: R-packages limma (28) and clusterProfiler (29) respectively. The gene set libraries for GSEA ( **Supplementary File 1**)  Gene set library for GSEA  Click here for additional data file
Genes (40): KIF3A, ZFP36L1, CCZ1, RPS6KA1, ERBB3, CD55, NUP35, BRCA2, TRIM22, XIAP, AKR1B1, CSNK2B, CD47, BMP6, MRPS21, RXRA, SBNO2, CCT8, TSLIG3B, STIL, FGFR1, ZHX3, ADAMTS8, OSM, CHD4, TP53, PTPRH, TGFBR3, TBX10, ARID5A, IRF1, PLAUR, HAGHL, EPAS1, ZNF71, CHI3L1, DDX19A, ZNF703, S100A1, ZNF605

Column: DataSheet_1.xlsx-Supplementary_file_1-Unnamed_383
Caption: R-packages limma (28) and clusterProfiler (29) respectively. The gene set libraries for GSEA ( **Supplementary File 1**)  Gene set library for GSEA  Click here for additional data file
Genes (40): RXRB, CCNK, QPCT, SDC1, INPPL1, CD3D, FGFR4, PIK3R2, RYR2, CRY2, ARID5B, SOCS3, NRTN, CAB39, KDR, RSF1, TSC2, KRAS, MID2, H2BC9, DDX19B, RPS6KA3, CNBP, SPTAN1, HCN1, TERF2IP, YWHAZ, BMP4, ZNF841, S100A13, FXR1, CASP3, BMP6, ZNF726, TBC1D10C, PCID2, BMP5, FOXD3, ARAP1, NEDD4

Column: DataSheet_1.xlsx-Supplementary_file_1-Unnamed_384
Caption: R-packages limma (28) and clusterProfiler (29) respectively. The gene set libraries for GSEA ( **Supplementary File 1**)  Gene set library for GSEA  Click here for additional data file
Genes (40): CIB1, ARAP2, TAF1C, GRB2, SH3GL1, POU3F3, AMIGO1, GREM1, ANO8, ELF3, P3H3, BMPR1A, SAMD8, CRY1, CHD3, MIA3, LAIR1, NUP50, HGF, UIMC1, CD58, CAMKK2, FGFR3, ZNF74, PPP3CA, AATF, UBTF, RPS6KA2, AHI1, HCN2, SP110, TSC1, HMGA2, BMP5, CPNE1, TRIP12, SATB1, LILRB4, BDKRB2, LIN28A

Column: DataSheet_1.xlsx-Supplementary_file_1-Unnamed_385
Caption: R-packages limma (28) and clusterProfiler (29) respectively. The gene set libraries for GSEA ( **Supplementary File 1**)  Gene set library for GSEA  Click here for additional data file
Genes (42): IL1RN, CD55, BTRC, BMAL2, ERCC6, PPP3CB, MOS, MALSU1, BMP4, RSL1D1, BLNK, ERC1, IL4, MLX, SCMH1, BMP2, UFM1, CHRNB4, MT3, ZNF91, IFNB1, ZFP36L2, ILK, MAPK3, IL21, DENND4A, PPP3CA, CCND1, ZHX1, ZP3, P3H2, POU3F3, FGFR2, HSPB1, NUP54, H2BC3, HDAC2, DNM1, MARK4, SATB2, WAC, ACTN4

Column: DataSheet_1.xlsx-Supplementary_file_1-Unnamed_386
Caption: R-packages limma (28) and clusterProfiler (29) respectively. The gene set libraries for GSEA ( **Supplementary File 1**)  Gene set library for GSEA  Click here for additional data file
Genes (43): SERTAD3, IRF1, MMP9, H3C15, SBNO2, MSR1, SH3GL3, MNT, NUP37, TRIB3, RBMS1, GOLPH3, GCLC, PPP3CC, PTK2B, DNM2, TBC1D10C, RPF2, TAF4, TNFRSF6B, SMAD6, FAS, PKDCC, CXCR4, HDLBP, ZFP2, SHCBP1, DERL1, SMARCA2, ZHX2, HMGB1, FAF1, TAF1A, CD300A, AXL, ANKRD1, KHSRP, PPIE, SCN2B, IL7, CCNH, HMG20B, SFPQ

Column: DataSheet_1.xlsx-Supplementary_file_1-Unnamed_387
Caption: R-packages limma (28) and clusterProfiler (29) respectively. The gene set libraries for GSEA ( **Supplementary File 1**)  Gene set library for GSEA  Click here for additional data file
Genes (42): BMP2, SCN9A, HEATR5A, CAMK2N1, TIAM1, IRF2, RBMS2, TAF3, XRCC5, DNM3, AKR1B1, RELA, EP300, IL23R, VEGFA, PPP3CB, FOXG1, EREG, POU3F4, SOCS2, FAS, NUP107, SPCS3, BMP7, TFAP2A, H2BC5, HSF2, ELF1, DYRK3, OS9, ZNF93, STK4, LAIR1, CAT, NLRP7, CD38, MAPK1, GCA, MCF2L, SH3GL2, ZFP1, HMG20A

Column: DataSheet_1.xlsx-Supplementary_file_1-Unnamed_388
Caption: R-packages limma (28) and clusterProfiler (29) respectively. The gene set libraries for GSEA ( **Supplementary File 1**)  Gene set library for GSEA  Click here for additional data file
Genes (42): SNX6, IL6, PSPC1, SUFU, HYAL1, PTTG1, BRMS1L, STK36, NFX1, PTN, ZNF600, CNBP, JCAD, BMP4, PCDHGA9, PDAP1, CCND1, LRP6, AHI1, MAPK6, H2BC17, RELA, TOPBP1, DYRK2, HEBP2, CHRNB4, FGR, HIGD2A, ENC1, LDB2, XRCC6, SPCS2, DDX21, RPS6KB1, CTR9, P3H1, SEC14L2, GHR, NUP58, NFYA, SCRIB, PROC

Column: DataSheet_1.xlsx-Supplementary_file_1-Unnamed_389
Caption: R-packages limma (28) and clusterProfiler (29) respectively. The gene set libraries for GSEA ( **Supplementary File 1**)  Gene set library for GSEA  Click here for additional data file
Genes (41): DERL2, CALR, PRG3, IL2, IGFLR1, IRF8, SPCS1, HECW1, INSL3, FER, ARIH1, MDFIC, PCDHGA8, ADIPOQ, BUD13, IGF1R, LRP5, BMP2, PRKN, SERTAD2, H2BC15, LDB1, RABEP1, ERBB4, HNF4A, ZFP3, PML, MAPK4, ERCC5, ZAP70, SDSL, ACTC1, CD300A, NR4A2, S1PR1, HUWE1, ECT2, IFI35, UBE2N, PENK, FAM170A

Column: DataSheet_1.xlsx-Supplementary_file_1-Unnamed_390
Caption: R-packages limma (28) and clusterProfiler (29) respectively. The gene set libraries for GSEA ( **Supplementary File 1**)  Gene set library for GSEA  Click here for additional data file
Genes (40): HOOK3, SEC61A1, EEF2K, STK38, IL6, ARIH2, CC2D1A, BMP6, PRMT6, THPO, RAC3, SMAD3, CNTN1, HYAL2, RPRD1B, TSPAN7, PPP2R1A, SUPT6H, ESM1, INS, DTX1, SACK1D, NR3C1, CALM2, PDIA3, TGFB1, MIF, TYROBP, CCNC, CCAR1, MLX, IRF7, HERC3, TRIM22, NUP107, IL9, GCA, LRRFIP1, SEMG1, DDIT4

Column: DataSheet_1.xlsx-Supplementary_file_1-Unnamed_391
Caption: R-packages limma (28) and clusterProfiler (29) respectively. The gene set libraries for GSEA ( **Supplementary File 1**)  Gene set library for GSEA  Click here for additional data file
Genes (41): ARHGAP10, CBFA2T3, CALM3, KLB, LYL1, CALCA, TFAP2B, UBE2H, PRDM2, SEL1L3, H2BC12, MVP, PRMT2, PDAP1, LRP8, PIKFYVE, CLSPN, ITGB1BP1, SHOX, BMP5, ELAVL4, TAF9, STK39, ERBB2, PCDHGA7, SMARCA2, CD38, ELF4, ATAD3B, HGF, CC2D1B, SERTAD3, SAA1, HERPUD1, SFRP4, RIGI, ZNF841, TWIST1, FBP1, ATRIP, RPTOR

Column: DataSheet_1.xlsx-Supplementary_file_1-Unnamed_392
Caption: R-packages limma (28) and clusterProfiler (29) respectively. The gene set libraries for GSEA ( **Supplementary File 1**)  Gene set library for GSEA  Click here for additional data file
Genes (40): OSCAR, RXRG, COMMD7, CREBZF, TNIP2, QSOX1, CAND2, CXCR2, KLHL26, EOMES, UXT, GCLC, IL33, RUNX3, HOOK2, CD86, EIF2A, H2BC11, PSMD10, AHI1, TCF7, NUP43, ERBB3, INS, TENM2, PCDHGA6, SFRP5, PROX1, SEMA6D, IFNG, HUWE1, MARK1, ENPP1, CELSR2, HHATL, SPRY2, PNPLA2, RAC1, IFIT2, TBP

Column: DataSheet_1.xlsx-Supplementary_file_1-Unnamed_393
Caption: R-packages limma (28) and clusterProfiler (29) respectively. The gene set libraries for GSEA ( **Supplementary File 1**)  Gene set library for GSEA  Click here for additional data file
Genes (38): TYROBP, FOXC2, DEAF1, H2BC14, PRTN3, HYAL1, ZNF81, SFRP2, IL4, DDAH2, CHD8, EEF1A1, IRF4, CTSG, TAF15, AGAP6, SP110, UBE2C, MIDEAS, CBFA2T2, ATOH1, MARK4, HRAS, KGD4, GPER1, HIF1AN, SERINC5, ZIC3, PER2, CBL, NPM1, IFI30, RELA, PML, SYMPK, NDUFS4, TGFB3, LIMK1

Column: DataSheet_1.xlsx-Supplementary_file_1-Unnamed_394
Caption: R-packages limma (28) and clusterProfiler (29) respectively. The gene set libraries for GSEA ( **Supplementary File 1**)  Gene set library for GSEA  Click here for additional data file
Genes (41): ATAD3B, CHMP1A, EFS, EAPP, DAPK2, HMGB1, SERTAD1, ZIC1, FBXW11, ATP2B4, RPRD1A, SST, MARK2, IL17A, NIF3L1, BRMS1, CD74, BMP4, GDNF, PRKN, MRPS33, PPIA, RBM39, PCDHGA5, H2BC13, CCL4L1, HOOK1, IRF5, SERPINF1, HIPK2, PARP14, ZNF83, ENPP7, EDA2R, FOXC1, ZFP2, LTF, IFI16, SOCS5, EIF2S1, RAC2

Column: DataSheet_1.xlsx-Supplementary_file_1-Unnamed_395
Caption: R-packages limma (28) and clusterProfiler (29) respectively. The gene set libraries for GSEA ( **Supplementary File 1**)  Gene set library for GSEA  Click here for additional data file
Genes (39): GAREM1, FBXW11, SERTAD1, DHX36, ZIC2, DOK3, IL7, RPS26, HRAS, OSCAR, FGFR1, TGFBRAP1, HMGB2, PER1, SPRED2, ESCO2, HIVEP2, BMPR1A, MIA3, PCID2, GAL, CITED2, ZNF717, LMTK2, LTK, CBL, SOCS6, KDM4A, TAF13, IFIT1, ZNF84, SFPQ, TGFB1, FBXW12, PCDHGA4, CD80, DOCK8, LIMK1, DDX17

Column: DataSheet_1.xlsx-Supplementary_file_1-Unnamed_396
Caption: R-packages limma (28) and clusterProfiler (29) respectively. The gene set libraries for GSEA ( **Supplementary File 1**)  Gene set library for GSEA  Click here for additional data file
Genes (41): HTRA2, DLX4, PLAUR, SWT1, CARD16, PDPK1, PCGF6, AGAP3, PCDHGA3, TGFB1, DEGS1, SYK, SESTD1, TBX22, CCNE1, ATP13A2, WNT5A, BCL7A, KLHL28, BMP3, EEF1A1, E2F1, SFR1, ATP2C1, ZFP1, TNIP3, ICAM1, ZNF837, HLF, ZDHHC2, THBS1, POU2F1, TMPRSS6, AZGP1, TFAP2B, MAVS, NOP2, SNW1, SPRED1, CDK5R1, CAND1

Column: DataSheet_1.xlsx-Supplementary_file_1-Unnamed_397
Caption: R-packages limma (28) and clusterProfiler (29) respectively. The gene set libraries for GSEA ( **Supplementary File 1**)  Gene set library for GSEA  Click here for additional data file
Genes (43): TGFB3, TAF11, TXNDC17, VDR, SUV39H2, YWHAQ, PER1, HMHB1, ZNF836, CALM1, LAMC1, RALBP1, ZNF704, CARD14, PCDHGA2, SPPL3, PHF5A, BMP2, PPIA, OSR2, EIF5B, APC, YBX3, TBX21, TAB2, NFXL1, SGK3, UBE2E2, CD68, HMG20B, VHL, ESCO1, SENP5, IRF2, TFAP2B, PARP10, RELN, MAPK3, FBXW10, IRGM, THAP1, MYOD1, PIK3R4

Column: DataSheet_1.xlsx-Supplementary_file_1-Unnamed_398
Caption: R-packages limma (28) and clusterProfiler (29) respectively. The gene set libraries for GSEA ( **Supplementary File 1**)  Gene set library for GSEA  Click here for additional data file
Genes (40): LAMC2, YPEL5, AGAP2, CTNNB1, KLHL29, CD4, KARS1, CST3, IL6, UFL1, IFIT3, GOLPH3, ZNF814, RASD2, WNT4, IRF3, HMGA1, CSF2RA, ESR1, TAB1, CBX5, TAF12, CNBP, DOK3, ZNF835, PTK2B, FOXA3, FGFR4, TBL1XR1, HUNK, PDGFRB, TWSG1, HSPD1, E2F2, UBE2E1, SUV39H1, TGFB2, SGPL1, HSF4, EGF

Column: DataSheet_1.xlsx-Supplementary_file_1-Unnamed_399
Caption: R-packages limma (28) and clusterProfiler (29) respectively. The gene set libraries for GSEA ( **Supplementary File 1**)  Gene set library for GSEA  Click here for additional data file
Genes (39): FGFR3, DPP4, OSM, NEURL1, ZFP3, INS, FGF20, LTBR, SERP1, INPP5D, FOXA2, SH3BGRL, MED4, MYCN, IRF8, RPS6KB2, TFAM, E2F3, NCALD, TGFBR1, IRF5, CBX4, MAPK1, TAF10, DEGS1, ANO8, HMGB3, POLR3C, PDGFRA, CSF2RB, SUPT5H, OTUD7B, DXO, CAND2, NOSIP, PRICKLE1, DACT1, PPIE, PAK6

Column: DataSheet_1.xlsx-Supplementary_file_1-Unnamed_400
Caption: R-packages limma (28) and clusterProfiler (29) respectively. The gene set libraries for GSEA ( **Supplementary File 1**)  Gene set library for GSEA  Click here for additional data file
Genes (39): KLHL22, TSC2, PLAAT1, TMIGD1, SH3BGRL2, MALSU1, TGFBR2, GAN, SUPT4H1, IRF6, CXCL5, PPP2R1A, TGIF2, UBC, SMURF2, RPL18A, ZNF831, FOXA1, ESR2, PRKRA, ATF7IP, TGFB2, FCN1, E2F4, SSRP1, FGFR2, ZFPM2, CBL, BAMBI, CD68, MT2A, AGAP5, SASH1, ZSCAN21, NUP35, RPL23, TGFB3, ALS2, VHL

Column: DataSheet_1.xlsx-Supplementary_file_1-Unnamed_401
Caption: R-packages limma (28) and clusterProfiler (29) respectively. The gene set libraries for GSEA ( **Supplementary File 1**)  Gene set library for GSEA  Click here for additional data file
Genes (41): ARHGDIA, TIAM1, POU3F1, NUP37, DMBT1, CBX3, GRB7, TEF, WDR75, UBB, TGFBR3, ERBB4, YPEL5, FGF23, IVNS1ABP, TGFB2, SDIM1, STK17A, EED, HSD17B7, NR4A3, TP53, AGAP4, H3C1, RTF1, TMEM219, E2F5, PPP2R5D, VHLL, SPRY2, HFE, KLHL23, KIF20B, SH3KBP1, IL26, POU2F1, FERD3L, FCMR, OSR2, SMARCA2, IRF7

Column: DataSheet_1.xlsx-Supplementary_file_1-Unnamed_402
Caption: R-packages limma (28) and clusterProfiler (29) respectively. The gene set libraries for GSEA ( **Supplementary File 1**)  Gene set library for GSEA  Click here for additional data file
Genes (39): STK17B, WNT5A, RIGI, TRIP4, LCMT1, GRK5, EPHA1, IL36A, ZNF324B, MATK, NR4A2, RBAK, HSF4, CCNL2, TSC1, EAPP, FGF22, CLN3, PPIE, KRAS, AGAP1, UBE2A, RSF1, CHAD, SHC3, POLR3F, HSPA8, THAP1, CLK3, TRIAP1, NUP107, IL3, POU2F2, TAF1, FHOD1, VLDLR, RUNX3, MPO, TFAP2A

Column: DataSheet_1.xlsx-Supplementary_file_1-Unnamed_403
Caption: R-packages limma (28) and clusterProfiler (29) respectively. The gene set libraries for GSEA ( **Supplementary File 1**)  Gene set library for GSEA  Click here for additional data file
Genes (39): MAPK8, DNM3, POLR1G, PSEN1, THAP7, SOX2, POLR3G, E2F6, TAF4B, HEATR1, TP53, DDX25, IL36RN, HGF, HSPA4L, WNT5B, SHISA2, POU4F2, FCN1, YAP1, BMI1, OSM, PML, TIAM2, UBE2I, ARHGAP45, ERBB2, RCOR1, CLK2, NKAP, KLHL24, SP100, LTK, LMTK2, HMGA2, INHBA, CCNE1, DDX3X, RBM25

Column: DataSheet_1.xlsx-Supplementary_file_1-Unnamed_404
Caption: R-packages limma (28) and clusterProfiler (29) respectively. The gene set libraries for GSEA ( **Supplementary File 1**)  Gene set library for GSEA  Click here for additional data file
Genes (39): UPF3B, PSEN2, HFE, AKR1B1, GPER1, ENPP1, APLP2, TTBK1, TP53, BRAT1, IL6R, KLHL25, TBC1D4, REST, RPS6KA1, BMP4, SLAMF1, GTF2IRD1, NEK11, POU3F3, ZNF717, MT3, PILRA, SBK2, COTL1, HSPH1, CCNL1, CD86, PSMD10, SHANK1, C1QBP, CHD8, BMAL1, SHROOM3, UBE2A, ESR1, CGRRF1, THRB, IL36B

Column: DataSheet_1.xlsx-Supplementary_file_1-Unnamed_405
Caption: R-packages limma (28) and clusterProfiler (29) respectively. The gene set libraries for GSEA ( **Supplementary File 1**)  Gene set library for GSEA  Click here for additional data file
Genes (40): HUWE1, TGFBI, RELA, RTN4, NEK10, SHISA5, RPS6KA3, MPO, LIFR, E2F7, POU2F1, CRY2, TCF4, AHI1, EIF5A2, HMGA1, IGF1R, ERCC4, WNT1, GSTA4, SIK1, ANKRD2, ZNF837, FOXE1, TBC1D5, PICALM, IRAK4, CAPN1, IFFO1, CAMKK2, FGF18, POLDIP3, TNFSF11, HMGB1, RB1CC1, HNRNPD, FES, SLC50A1, ENC1, UBE2L3

Column: DataSheet_1.xlsx-Supplementary_file_1-Unnamed_406
Caption: R-packages limma (28) and clusterProfiler (29) respectively. The gene set libraries for GSEA ( **Supplementary File 1**)  Gene set library for GSEA  Click here for additional data file
Genes (39): UBE2B, ARHGAP45, CD80, TNFSF12, INS, OSTF1, IFFO2, GOSR1, CRY1, CHMP4B, PNPLA2, APP, ENPP7, LDB1, POU2F3, SMYD2, WNT2, VCAN, BMAL2, TMEM250, GSTA3, E2F8, ZNF829, ZNF836, BMP2, BMP7, HDAC10, MMP1, DDX3X, HMGB2, SIPA1L1, EEF1A2, DDIT4, SIX4, HIGD1A, UPF3A, FGF17, CREB5, ZSCAN26

Column: DataSheet_1.xlsx-Supplementary_file_1-Unnamed_407
Caption: R-packages limma (28) and clusterProfiler (29) respectively. The gene set libraries for GSEA ( **Supplementary File 1**)  Gene set library for GSEA  Click here for additional data file
Genes (40): ZNF398, MLX, SKAP1, WWTR1, COTL1, POU4F2, SOX10, SMARCB1, GOSR2, CLEC11A, ENGASE, DDX20, TGFB1, TAF1L, GFI1, ZNF835, IL12B, EEF1A1, THBS4, FGF16, IFNGR2, TAPBP, ZNF93, E2F1, HYAL2, MYDGF, VHL, FER, TAF7, PCDHGB2, IDH1, NUPR2, GSK3B, LMO7, MMP2, IL4, PIK3R2, FAS, TAF9, GCM1

Column: DataSheet_1.xlsx-Supplementary_file_1-Unnamed_408
Caption: R-packages limma (28) and clusterProfiler (29) respectively. The gene set libraries for GSEA ( **Supplementary File 1**)  Gene set library for GSEA  Click here for additional data file
Genes (40): BMPR1A, UBE2S, TSLIG3A, IFITM1, NFIL3, DKK1, TFAM, UBC, NFKBIA, KLHL20, IFRD1, TFAP2B, DIABLO, GSTA2, SERTAD3, MMP3, TAF7, MGAM, STAT5B, HSPD1, RPS6KA5, IRF1, ARHGEF10L, PCDHGB1, DDX5, TRIB3, TSHZ3, ASCL4, IL12A, BNIP2, DCTN1, RAF1, PSPC1, CHEK2, MIA3, SLC29A4, BAMBI, MAVS, CAPN1, HOXA11

Column: DataSheet_1.xlsx-Supplementary_file_1-Unnamed_409
Caption: R-packages limma (28) and clusterProfiler (29) respectively. The gene set libraries for GSEA ( **Supplementary File 1**)  Gene set library for GSEA  Click here for additional data file
Genes (40): CAMKK2, TFAP2A, ZP3, ATOH8, SELP, HSPA8, LYAR, RAI1, SKP1, TWIST2, IGF2R, UBB, CCPG1, VIPR1, BMPR1B, IGSF3, EGR1, GSTA1, SHANK3, EP300, TNFAIP8, IL6, ZNF395, PASK, PTK2B, APBB1, OSTF1, SLC35A2, FLCN, GLP2R, FGF19, TGFB3, NR3C1, TAF6, CLN5, ZNF831, TRPC4AP, BMP4, TGFBI, C5AR1

Column: DataSheet_1.xlsx-Supplementary_file_1-Unnamed_410
Caption: R-packages limma (28) and clusterProfiler (29) respectively. The gene set libraries for GSEA ( **Supplementary File 1**)  Gene set library for GSEA  Click here for additional data file
Genes (40): SHANK2, ASCL5, INPP1, HSPA9, CYTH3, IDH1, TP53, ELF3, ATP6V0C, PGGT1B, GRIP1, IKZF1, TAF3, LRP5, ZNF703, SLC35D1, OAS2, IFNLR1, MAST1, MELTF, GPER1, ICE2, EGR2, BCL2A1, TIAM1, GRM4, PRKN, DLG5, FAM170A, STAT5A, TAF5, KLHL21, GPRIN1, UBE2I, RAF1, NOG, RBM4, BNIP3, SOX11, TCF7

Column: DataSheet_1.xlsx-Supplementary_file_1-Unnamed_411
Caption: R-packages limma (28) and clusterProfiler (29) respectively. The gene set libraries for GSEA ( **Supplementary File 1**)  Gene set library for GSEA  Click here for additional data file
Genes (39): EGR4, UBE2W, TELO2, ICE1, DAP, SLC36A1, RBM5, PHF5A, SDF2, HMGB1, TSHR, MANBA, TWIST1, ZNF391, RPS6KA4, HDGFL2, BNIP1, GSK3B, IL11, SCG2, CYTH2, HAPLN1, OPRM1, RIPOR2, TBX21, LDB2, MGAM, APBB3, MST1R, RELA, FBXW11, INPP5E, MTPN, WNT2, TFAP2B, TCF3, FGF19, OAS3, PARP1

Column: DataSheet_1.xlsx-Supplementary_file_1-Unnamed_412
Caption: R-packages limma (28) and clusterProfiler (29) respectively. The gene set libraries for GSEA ( **Supplementary File 1**)  Gene set library for GSEA  Click here for additional data file
Genes (39): CD86, CBX4, IRAK4, WNT5A, SCG3, CD4, INPP5F, RBM14, EOMES, RXRA, ZNF701, UBE2Z, PTHLH, CCR2, CDH13, IGF2R, CIB1, SLC36A2, NRXN2, GPATCH3, TAF4, SFRP1, CAPN3, CD93, DMRT1, SCYL2, IKZF4, DDX42, MGAT1, BMP2, MAPK3, DUX1, RPS4X, LDB1, GCM1, APP, GSK3A, IRF3, XBP1

Column: DataSheet_1.xlsx-Supplementary_file_1-Unnamed_413
Caption: R-packages limma (28) and clusterProfiler (29) respectively. The gene set libraries for GSEA ( **Supplementary File 1**)  Gene set library for GSEA  Click here for additional data file
Genes (38): APBB2, DDX20, FGFR1, NRXN1, TSC1, SLC4A10, MMP9, INPP5J, CCR1, DDX4, UBE2I, ATP6V0C, UBE2S, RBM3, PTK2B, GRK5, MAST4, CRKL, PROX1, FBLN1, TFAP2C, UBE2M, CYTH1, CCND3, HSPA5, VIM, ASCL2, TAF3, IFNG, SFPQ, GREM1, RELA, SMAD3, ZNF324B, TTF2, ZBTB4, FOXF2, GCN1

Column: DataSheet_1.xlsx-Supplementary_file_1-Unnamed_414
Caption: R-packages limma (28) and clusterProfiler (29) respectively. The gene set libraries for GSEA ( **Supplementary File 1**)  Gene set library for GSEA  Click here for additional data file
Genes (35): CNOT10, PROX2, CD81, UBE2T, IL3, IPO11, EDN2, ETS1, RNF6, CHD7, TAF2, ZFPL1, IRAK1, RPL26, IFNG, POU1F1, SLC52A3, DNMT3L, FBXW11, MANBA, MAPK1, XRCC6, SP100, ILK, BPTF, RBM6, RXRB, CD74, TBC1D8, NDRG3, FGF10, UBE2N, NR3C1, PDCD10, CYBB

Column: DataSheet_1.xlsx-Supplementary_file_1-Unnamed_415
Caption: R-packages limma (28) and clusterProfiler (29) respectively. The gene set libraries for GSEA ( **Supplementary File 1**)  Gene set library for GSEA  Click here for additional data file
Genes (35): SYNCRIP, GPER1, MAST3, IPPK, ACTG2, KDM5C, PARP9, FBXW11, SLC6A4, LIN28A, NR4A1, PRKN, FOXF1, RHBDD1, BMAL1, CARD16, FBXW12, EHMT1, CYBA, CD93, FLT3LG, NPTN, TSLIG3B, IL2, CXCL1, CCND2, OR7D2, ASCL3, ZIC2, HSPA1A, DDX17, IL10, SELENOS, ARHGEF11, IRF9

Column: DataSheet_1.xlsx-Supplementary_file_1-Unnamed_416
Caption: R-packages limma (28) and clusterProfiler (29) respectively. The gene set libraries for GSEA ( **Supplementary File 1**)  Gene set library for GSEA  Click here for additional data file
Genes (34): ZNF703, CCNB1, H3C1, UBE2L3, VHL, WWTR1, SMAD2, CHD8, SDCBP, IL15, HNRNPD, USF2, RRBP1, TAB2, RNF4, EAF2, ECT2, EHMT2, OSR2, UBE2U, CCND1, MTR, IQGAP1, IL5, NIM1K, KRAS, CYCS, CIB1, SLC7A8, CALCR, FBXW10, ERN2, CAV1, NR6A1

Column: DataSheet_1.xlsx-Supplementary_file_1-Unnamed_417
Caption: R-packages limma (28) and clusterProfiler (29) respectively. The gene set libraries for GSEA ( **Supplementary File 1**)  Gene set library for GSEA  Click here for additional data file
Genes (36): MVD, IGF1, DMBX1, FGFR4, INSR, RAG1, PER3, SMAD5, UBE2F, IRF7, OSR1, ASCL1, YARS2, CKAP4, IL16, IQSEC2, KDR, FYRD1, IFNE, PIDD1, FASTKD4, CPEB3, CBY1, CYBB, ZNF829, FGF21, UBE2O, NHERF1, HMGA2, MAST2, USF1, CRYM, ARHGDIG, HAPLN4, SELENOS, SOHLH2

Column: DataSheet_1.xlsx-Supplementary_file_1-Unnamed_418
Caption: R-packages limma (28) and clusterProfiler (29) respectively. The gene set libraries for GSEA ( **Supplementary File 1**)  Gene set library for GSEA  Click here for additional data file
Genes (34): HMGB2, KAT5, UBE2K, PER2, CYBA, PIK3R4, GALNT11, RAG2, TNFRSF12A, KLHL22, FGFR3, MT3, MPHOSPH8, E2F1, IGF2, FGF20, LTF, SOHLH1, ZSCAN10, IRS2, TIPIN, IL4, TAF1, POU3F1, ZNF76, SLC9B2, DAPK2, FLCN, BCL11B, TMEM127, ESS2, PCGF6, RAN, DIAPH1

Column: DataSheet_1.xlsx-Supplementary_file_1-Unnamed_419
Caption: R-packages limma (28) and clusterProfiler (29) respectively. The gene set libraries for GSEA ( **Supplementary File 1**)  Gene set library for GSEA  Click here for additional data file
Genes (35): FGFR2, E2F7, WNT11, CHEK2, TARM1, BRMS1, HSPA1B, NUP85, STK3, RXRG, PLA2G1B, RPS3A, BCL11A, KRT6A, NPPA, SDCBP, HNF1B, OSM, NR2C2, PDPN, INPP5K, ARHGDIA, RPL23, VDR, IL13, KLHL25, SMAD1, ISCA2, SMAD4, TFAP2A, DAPK1, IRF1, UBE2N, GREM1, LOXL2

Column: DataSheet_1.xlsx-Supplementary_file_1-Unnamed_420
Caption: R-packages limma (28) and clusterProfiler (29) respectively. The gene set libraries for GSEA ( **Supplementary File 1**)  Gene set library for GSEA  Click here for additional data file
Genes (34): MTA3, ZNF398, ERCC2, FKTN, PC, SLIT2, SMAD6, PIK3R3, IL7, ZFHX3, SPRED1, MZF1, RELA, DBF4B, BFAR, DAPK3, EPC1, ISL2, IL19, IL7R, HAPLN2, HS3ST5, CKAP4, MSC, SOX14, APBB1, BCL7A, IGF2, RUNX1T1, TP73, PER1, SELL, WNT3A, STK4

Column: DataSheet_1.xlsx-Supplementary_file_1-Unnamed_421
Caption: R-packages limma (28) and clusterProfiler (29) respectively. The gene set libraries for GSEA ( **Supplementary File 1**)  Gene set library for GSEA  Click here for additional data file
Genes (34): MC1R, FGF23, GAB2, GRK2, EFNB2, MSX1, DIAPH1, GPC3, IL6, NEDD4, SMAD7, ZNF703, CGAS, POU2F1, KDM1A, MMP9, RB1, SOX15, PRTN3, SIX2, BRICD5, KLHL20, ISY1, PRKN, ERCC3, GPRIN1, HAPLN3, ZNF816, SOX9, GOLT1B, NFE2, PCID2, LMTK2, YWHAQ

Column: DataSheet_1.xlsx-Supplementary_file_1-Unnamed_422
Caption: R-packages limma (28) and clusterProfiler (29) respectively. The gene set libraries for GSEA ( **Supplementary File 1**)  Gene set library for GSEA  Click here for additional data file
Genes (35): ITFG2, HIGD2A, TAF9, ARHGDIB, UBE3D, APBB3, VCL, SLIT3, PAK1, ZNF813, SNW1, WWC1, ERBB4, THBS1, PIK3R2, SMIM15, TARM1, VDR, IVNS1ABP, KLHL21, FGF22, KAT8, LIF, EHF, GRK1, WWTR1, FGF23, HDGF, PRDM5, INHBA, WNT4, MSN, DKK1, FER, YWHAZ
